Paper: PMC7379902
Source: Rummagene, which extracts columns of genes from supplementary tables. Genes are given as human symbols even where the study used another organism, and not in the table's order.

Column: fphys-11-00884.nxml--Gene
Caption: the reference gene β-actin were analyzed. Genetic information and primer sequences are presented in **Table 1**  Real-time quantitative PCR primers for antioxidant enzymes, cathepsin, and heat shock proteins’ genes of Scapharca subcrenataMn-SODCATGPxCTSCCTSDHSP20HSP70HSP90β-Actin
Genes (5): CAT, CTSC, CTSD, HSPA1A, SOD2
